Source: Rummagene, which extracts columns of genes from supplementary tables. Genes are given as human symbols even where the study used another organism, and not in the table's order.

Genes (9): ITGA2, ITGA3, ITGA5, ITGA6, ITGA7, ITGAV, ITGB1, ITGB3, ITGB5
Column: 41598_2022_6356_MOESM2_ESM.docx-1-Genes
Caption: is a hydrophobic group, and a hydroxyl group, which is a hydrophilic group (Figure **S1**)  Supplementary Information 1

Paper: PMC8847402
